Paper: PMC6590194
Gene lists read by software from the paper's tables and supplementary files (Rummagene). Names were converted to human gene symbols, whatever the organism studied; row order is not kept.

Column: JDV-33-761.nxml--Protein
Caption: At baseline, **1**  Proteins with a fold change >2 in HSL vs. HSN skin at baselineIQRCD6IL‐12p40CST5S100A12IL‐17ATNFSF14AXIN1β‐NGFTNFSF11CD244CD5TNFRSF9OSMSIRT2GDNFIL‐18R1ST1A1
Genes (13): TNFSF11, CD5, S100A12, GDNF, OSM, AXIN1, SULT1A1, CD6, TNFSF14, CST5, TNFRSF9, CD244, SIRT2
